Paper: PMC9266666
Gene lists read by software from the paper's tables and supplementary files (Rummagene). Names were converted to human gene symbols, whatever the organism studied; row order is not kept.

Column: ijms-23-07067.nxml--Gene_ID; ijms-23-07067.nxml--Gene_Symbol
Caption: astrocyte-related genes, such as S100B, AQP1, GJA1, GLUL, ITPKB and ITGB4 in suicide victims (**Table 1**)  Validation of DEGs with qRT-PCR. Based on the RNA-seq analysis, 14 differentially expressed genes were selected. For validation, quantitative real-time polymerase chain reaction (qRT-PCR) was used, and the results showed significantly altered expression of all genes in the expected direction based on RNA-seqGRIK2NRGNSYT5GRM2GRIK1NECAB2AQP1ITPKBITGB4SLCO2B1GJA1PRKCHGLULS100B
Genes (14): AQP1, GJA1, GLUL, GRIK1, GRIK2, GRM2, ITGB4, ITPKB, NECAB2, NRGN, PRKCH, S100B, SLCO2B1, SYT5
